Paper: PMC7472783
Gene lists read by software from the paper's tables and supplementary files (Rummagene). Names were converted to human gene symbols, whatever the organism studied; row order is not kept.

Column: Table_1.XLSX-Table_1-Symbol
Caption: pathways each representing ~10–15% of the genes. The differentially expressed genes are listed in **Supplemental Table S3**  Click here for additional data file
Genes (129): AP2A2, HEXB, ITGA6, LAMA1, ACTR3B, HMGB2, VPS13A, RAB34, SEMA6C, MYO1B, IRS1, NAV3, TMEM163, CFH, THOC5, CISH, TRPV1, APH1B, UACA, SYT17, POTEC, CD14, TMEM88, C1QB, MS4A6A, C1S, VCAN, MR1, ZNF415, TMEM128, GFM1, KIF27, C1orf54, ITGB2, RTN3, CADM1, NEURL1B, IFRD1, ZNF232, MBIP, PDZRN3, DCN, MAVS, DAAM1, SIRT1, GAA, MEI1, RGL1, ARAP3, CD163, NDUFAF5, BGN, NID2, THAP7, OSBPL1A, GNPDA1, C1QC, USP17L1, PKD1L1, QRFP, SDHD, CILP, ZNF679, E2F5, CIPC, SPTA1, TPR, NEU1, NAAA, COL6A6, CCDC85A, BCL6B, PYHIN1, SMAGP, RAPGEF2, MYCL, FOXJ3, PNPLA4, MBP, NOS2, PYCARD, MADCAM1, C1RL, CSF1R, NPC2, TSGA10, VBP1, HLA-DRA, LGMN, CYBC1, MFAP5, NLGN4X, ZNF195, ADAD2, KIF19, CEP20, RENBP, SLC26A7, FBLN5, RAB32, ZNF593, PPIL2, ATOSA, BTK, GRPEL2, NENF, FUT1, CCL8, TBL1X, GBA1, FBLN1, DGKA, AKR1B1, ATP6V1B2, DRD3, DIPK1B, PODN, AKAP12, TOX2, MCF2L, PI16, MFAP4, TMEM14B, BABAM2, INS-IGF2, PCDH12, KLF1, SOX7, MRPL35
